Paper: PMC11510580
Source: Rummagene, which extracts columns of genes from supplementary tables. Genes are given as human symbols even where the study used another organism, and not in the table's order.

Column: pharmaceuticals-17-01350.nxml-Table_1-Gene
Genes (7): STAT3, AKT1, MET, JAK2, MCL1, GAPDH, MAPK1
